Paper: PMC11680278
Gene lists read by software from the paper's tables and supplementary files (Rummagene). Names were converted to human gene symbols, whatever the organism studied; row order is not kept.

Column: vaccines-12-01330.nxml-Table_2-Gene
Genes (25): CKAP4 RO60 THTPA UCHL5 EMC1 CORO1B KCNAB1 TBX10 CFAP251 IRAK4 DENND2C B4GALT5 CEP63 MRTO4 CYP2J2 LIN7C PUS7L ZFHX2 PLSCR1 AHSG EPHB2 ING4 MCCC1 SIPA1L1 MME

Column: vaccines-12-01330.nxml-Table_3-Gene
Genes (5): ZNF232 SLC37A3 DCHS1 RTN1 PPP1R13B
